Paper: PMC11106588
Source: Rummagene, which extracts columns of genes from supplementary tables. Genes are given as human symbols even where the study used another organism, and not in the table's order.

Column: MGG3-12-e2453-s001.docx-0-A2ML1
Genes (20): ATM, BBS2, BBS5, AR, ANOS1, BBS9, ARL6, BBS7, BBS4, AMHR2, AURKC, ARX, BBS10, AKR1C2, AMH, ATRX, AKR1C4, BBS12, BBS1, AARS2

Column: MGG3-12-e2453-s001.docx-0-BMP15
Genes (20): CEP290, DAZL, CDKN1C, CFTR, CHRM3, DCAF17, CYP11B1, CEP19, CCDC28B, CHD7, CYP19A1, CATSPER1, CBX2, DHCR7, CYP21A2, CYB5A, CLPP, CD96, CYP17A1, BRAF

Column: MGG3-12-e2453-s001.docx-0-DHH
Genes (20): GK, ERCC8, ERCC6, FEZF1, ESR1, FGF8, FGF17, FSHR, FIGLA, FGFR1, GATA4, DUSP6, DHX37, DPY19L2, DMRT1, DIAPH2, FLRT3, FMR1, FOXL2, FGD1

Column: MGG3-12-e2453-s001.docx-0-GK2
Genes (20): IL17RD, GNRHR, CILK1, KDM6A, HFM1, GOPC, HSD17B3, IGSF10, HARS2, HGF, HOXA13, GNRH1, HFE, INSL3, GNAS, HS6ST1, HDAC8, HSD3B2, HSD17B4, IRF6

Column: MGG3-12-e2453-s001.docx-0-KISS1
Genes (20): NANOS1, MCM9, MAP3K1, KISS1R, MAMLD1, LHCGR, MED12, KLHL10, KRAS, LZTFL1, LHB, LARS2, NR0B1, MKS1, KMT2D, NAA10, MKKS, NOBOX, MID1, MKRN3

Column: MGG3-12-e2453-s001.docx-0-NR5A1
Genes (20): PROKR2, POLR3B, RAF1, POMC, POLR3A, RAB3GAP2, PHF6, POR, NRAS, POF1B, ORC1, NSDHL, PTPN11, PSMC3IP, NSMF, RAB23, RIPK4, RASA2, REN, PROK2

Column: MGG3-12-e2453-s001.docx-0-RIT1
Genes (20): RXRA, SOS1, SEMA3A, SDCCAG8, RNF216, SRY, SPRY4, SPATA16, STAR, RXFP2, RXRB, SOX9, SEMA3E, SOX3, SHOC2, RSPO1, SOX10, ROR2, SLC26A8, SRD5A2

Column: MGG3-12-e2453-s001.docx-0-STAR
Genes (17): TAC3, WNT4, TTC8, WNT3, WDR11, USP9Y, TAF4B, TSPYL1, TWNK, TRIM32, TACR3, WT1, WNT5A, SYCP3, TMEM67, WDPCP, ZMYND15
